Source: Rummagene, which extracts columns of genes from supplementary tables. Genes are given as human symbols even where the study used another organism, and not in the table's order.

Genes (9): DDC HTR1A HTR1B HTR2A MAOA MAOB SLC18A2 SLC6A4 TPH1
Column: ndt-9-1699.nxml--Gene
Caption: See **Table 1**  Summary of ten serotonergic genes and associated mutationsTPH1NC12q21.1DDCSLC18A2Change in amino acid sequenceChange in ligand-binding propertiesMAOAMAOBHTR1AHTR1BChange in chemical propertiesHTR2ASLC6A4

Paper: PMC3825712
